Paper: PMC9531711
Source: Rummagene, which extracts columns of genes from supplementary tables. Genes are given as human symbols even where the study used another organism, and not in the table's order.

Column: fphar-13-942126.nxml--Betweenness
Caption: in this study (Table 3). Further analyzed-based information of the KGs is presented in **Table 4**  List of KGS included with p values and logFC values on eight sets of dataEGFRPVFN1EZH2METCDK1AURKATOP2ABIRC5
Genes (25): ASPM, AURKA, BGN, BIRC5, CAV1, CCN4, CCNB1, CDK1, CHL1, COL11A1, COMP, DMD, EGFR, EZH2, FN1, GPRC5A, KIF2C, MET, MMP11, PBK, PRC1, S100B, SFRP1, TOP2A, UBE2C

Column: fphar-13-942126.nxml--Eccentricity
Genes (25): ASPM, AURKA, BIRC5, BUB1B, CCNB1, CCNB2, CDK1, CENPF, CKS2, ECT2, EGFR, EZH2, FN1, KIF2C, MAD2L1, MELK, MET, NUSAP1, PBK, PCLAF, PRC1, RRM2, TOP2A, UBE2C, ZWINT

Column: fphar-13-942126.nxml--MCC
Genes (25): AURKA, BIRC5, CAV1, CAVIN2, CDK1, CHL1, COL11A1, CXCL10, DMD, EGFR, EZH2, FN1, GPRC5A, HLF, IL33, LIFR, MELK, MET, MMP11, PDGFD, S100B, SFRP1, SPRY2, TF, TOP2A

Column: fphar-13-942126.nxml--Common_genes_KGs
Genes (25): ASPM, AURKA, BIRC5, BUB1B, CCNB1, CCNB2, CDK1, CENPF, CKS2, EGFR, EZH2, FN1, GINS1, KIF2C, MAD2L1, MELK, MET, NUSAP1, PBK, PCLAF, PRC1, RRM2, TOP2A, UBE2C, ZWINT

Column: fphar-13-942126.nxml--Unnamed_8
Genes (25): ASPM, AURKA, BIRC5, BUB1B, CCNB1, CCNB2, CDK1, CENPF, ECT2, EGFR, EZH2, FN1, KIF2C, MAD2L1, MELK, MET, NEK2, NUSAP1, PBK, PCLAF, PRC1, RRM2, TOP2A, UBE2C, ZWINT

Column: fphar-13-942126.nxml--Unnamed_10
Genes (25): ASPM, AURKA, BIRC5, BUB1B, CCNB1, CCNB2, CDK1, CENPF, CKS2, ECT2, EGFR, EZH2, FN1, GINS1, KIF2C, MAD2L1, MELK, MET, NUSAP1, PBK, PRC1, RRM2, TOP2A, UBE2C, ZWINT

Column: fphar-13-942126.nxml--Unnamed_12; fphar-13-942126.nxml--Unnamed_0
Genes (8): AURKA, BIRC5, CDK1, EGFR, EZH2, FN1, MET, TOP2A
